Paper: PMC3901581
Gene lists read by software from the paper's tables and supplementary files (Rummagene). Names were converted to human gene symbols, whatever the organism studied; row order is not kept.

Column: v1.xml-Table_1-Pathway
Genes (54): POFUT1, GHR, SOCS2, PGM3, THBS3, MKNK2, SMAD3, LEPR, RBFOX2, EXOC7, PDGFRB, PTBP1, IL13RA2, TSC1, GRB2, IDH1, TLN2, CCND2, BCL2L1, SUCLA2, PGM2, PPP2R2C, CAPN2, COL5A1, LAMP2, LAMB3, IL7R, PRKAR2A, CS, FLOT2, TGFBR3, PTBP2, NRAS, CAV1, MYO18A, SMAD6, PPP1CC, SKP1, IFNAR1, STAM, IL12A, PTEN, CAV2, IRS1, B4GALT4, THOC3, IL11, SLC2A3, LAMA5, LAMB2, IL21R, RAF1, TGFBR1, PPP1R8

Column: v1.xml-Table_3-A_Select_genes_regulated_by_NFBD1_shRNA
Genes (11): CDH2, PTBP2, IRS1, STAM, PTEN, SLC2A3, EIF1AX, BCL2L1, PPP1CC, LAMA5, NCBP1
